Source: Rummagene, which extracts columns of genes from supplementary tables. Genes are given as human symbols even where the study used another organism, and not in the table's order.

Genes (627): A1BG, A2M, A2ML1, ABCC1, ABCC9, ABI3, ACAD11, ACOT11, ACP3, ACTB, ACTBL2, ACTG1, ACTN1, ACTN4, ACTR3B, ADAMTS2, ADGRV1, AFAP1L2, AFM, AGT, AHCTF1, AHNAK, AHSG, AK2, AKR1A1, AKR1B10, AKT2, ALDH3A1, ALDOA, ALDOB, ALDOC, ALG5, AMBP, AMOTL1, AMY2B, ANK3, ANKIB1, ANKRD31, ANXA1, ANXA3, ANXA5, ANXA6, APC, APOA1, APOA2, APOB, APOC1, APOH, AQP6, ARG1, ARHGAP23, ARHGDIA, ARHGDIB, ASH2L, ASTN1, ATAD5, ATP5F1B, ATP6V1C1, ATP9B, AUP1, B2M, BAG3, BASP1, BICRAL, BMP10, BPI, BPIFA1, BPIFB2, BRIP1, BSN, C1S, C3, C4A, C4B, C5, C9, CA2, CACNA1H, CALML3, CALML5, CALR, CAMP, CAND2, CANT1, CANX, CAP1, CAPG, CAPN1, CAPNS1, CAPZA1, CAPZB, CASP14, CAT, CBR1, CCDC110, CCDC69, CD109, CD44, CD59, CD9, CDK5RAP2, CEP76, CEP97, CFB, CFH, CFHR3, CFI, CFL1, CGN, CHAMP1, CHD4, CHD7, CHD9, CLASP1, CLC, CLIP1, CLTC, CLU, CNTLN, COG1, COL15A1, COL4A2, CORO1A, COTL1, CP, CPAP, CPE, CPNE1, CRABP2, CRNN, CS, CST1, CST2, CST4, CST5, CST7, CSTA, CSTB, CTNNB1, CTSA, CTSB, CTSC, CTSD, CUTA, DAAM2, DBI, DCAF1, DCC, DCD, DDIT4L, DDX1, DENND4A, DGKI, DIP2C, DISC1, DKK3, DLG4, DNAH17, DNAH2, DNAH5, DNAH7, DNAH8, DNM3, DPP7, DSC1, DSC2, DSC3, DSG1, DSG3, DSP, ECM1, EEF1D, EEF1G, EEF2, EFCAB7, EFHD2, EIF2S2, ELANE, ENO1, ENO2, ENPEP, EPB41L4B, EPHA1, EPPK1, ERBB4, ERO1A, ERP29, ERP44, ETNK2, ETS1, EVI5L, EVPL, EZR, F7, FAM13A, FAM3B, FAM3D, FASN, FBH1, FCGBP, FCN1, FGA, FGB, FGG, FLG, FLNB, FLNC, FLRT3, FN1, FREM1, FUCA1, FXN, G6PD, GANAB, GAPDH, GAPDHS, GC, GCA, GDI2, GFAP, GLUD1, GLUL, GMPS, GNPDA1, GNS, GOLGA2, GOLGB1, GOLM1, GPI, GPR183, GPX3, GRB2, GRN, GSN, GSS, GSTM4, GSTO1, GSTP1, H1-5, H2AC12, H2BC13, H2BC21, H4C7, HBG2, HBZ, HCLS1, HEXB, HIP1R, HMG20B, HNRNPD, HNRNPK, HOPX, HOXB4, HPR, HPRT1, HPX, HRG, HSD17B10, HSPA1L, HSPA4, HSPA4L, HSPA5, HSPA8, HSPA9, HSPB1, HSPE1, HSPH1, HUWE1, IGL, IGLL1, IGSF10, IL1RN, IL36RN, INPP5F, IQGAP1, ITGA7, ITGAM, ITGB1, ITGB2, ITIH1, ITIH2, ITIH4, ITSN1, ITSN2, JCHAIN, JUP, KCNN2, KLF15, KLK11, KLK12, KLK6, KRABD3, KRT1, KRT10, KRT12, KRT13, KRT14, KRT15, KRT16, KRT17, KRT2, KRT24, KRT27, KRT3, KRT4, KRT5, KRT6A, KRT6B, KRT6C, KRT71, KRT72, KRT73, KRT75, KRT76, KRT77, KRT78, KRT84, KRT9, LAMC1, LAMP1, LCN1, LCN2, LCP1, LDHA, LDHB, LEMD3, LGALS3, LGALS3BP, LHX3, LMLN, LMNA, LMNB1, LMNB2, LPO, LRG1, LRP2, LRP6, LRRC45, LRRTM2, LTA4H, LTF, LYNX1, LYPD3, LYZ, MAD2L1BP, MADD, MAGI2, MAN2A1, MANSC1, MAST4, MDH1, MDH2, MEFV, MIB2, MKI67, MKNK2, MMP19, MMP8, MMP9, MPO, MRAP, MRPS14, MSN, MUC7, MXRA5, MYBPC2, MYH13, MYH9, MYL6, MYL6B, MYO1A, MYO9A, NAGK, NAMPT, NCF4, NCOR2, NDEL1, NELFCD, NEU4, NHERF1, NKX2-6, NLRC3, NME2, NOTCH4, NQO2, NRXN1, NRXN3, NSD1, NSD3, NSF, NSFL1C, NUCB1, NUCB2, NUCLEOLIN, OAT, OBI1, OLFM1, OLFM4, OSBPL10, OSBPL8, OSGIN1, OTOL1, OTUD6A, P4HB, PAK6, PANK1, PAPOLB, PARK7, PARP14, PCDHA11, PDCD6IP, PDE4DIP, PDIA3, PDIA6, PDZD2, PEBP1, PFN1, PGD, PGK1, PGLS, PGM1, PHF3, PIGR, PIP, PKLR, PKM, PLCB4, PLEC, PLTP, PNMA2, POLR1A, POLR2B, POSTN, PPARA, PPFIA1, PPIA, PPIB, PPIC, PPL, PPM1A, PPP1R16A, PPP2R2A, PPRC1, PRB1, PRB2, PRDM8, PRDX1, PRDX2, PRDX3, PRDX6, PREP, PRKAR2A, PRKCSH, PRKG2, PRPH, PRR4, PRSS27, PRSS8, PRTN3, PRUNE2, PSAP, PSMA7, PSMB1, PSMD10, PSMD8, PSMG1, PTGER2, PTGR1, PTPRN2, PYCARD, PYGL, PZP, QSOX1, QTRT2, RAB1A, RAD50, RAD52, RBM47, RBMS2, RBMX, RBP4, RDX, RETN, RIF1, RIMS1, RNASET2, RNF213, RNGTT, RORB, RPLP1, RPLP2, RPN2, RRAGB, RRBP1, RSRC1, RTTN, RYR3, S100A12, S100A2, S100A4, S100A6, S100A7, S100A8, S100A9, S100P, SALL3, SCGB1D2, SCGB2A1, SCYL1, SDK2, SEC16A, SEC24D, SEMA3E, SERPINA10, SERPINA3, SERPINA6, SERPINB1, SERPINB13, SERPINB5, SERPINF1, SETBP1, SF3B3, SFN, SFPQ, SH3BGRL, SH3BGRL3, SH3KBP1, SHANK2, SLC22A17, SLC22A23, SLC38A10, SLCO1C1, SMR3B, SOD1, SOS1, SOX4, SPAG1, SPARCL1, SPINK5, SPINT1, SPTAN1, SPTBN1, STAM2, STK38, STMN2, STRA8, STRC, SVIL, SYNRG, TAF1, TAGLN2, TAS2R14, TAX1BP3, TCN1, TDRD6, TENM1, TENM2, TET1, TEX264, TF, TFAP2B, TGM1, TGM3, THBS1, THNSL2, TIMP1, TKT, TKTL1, TKTL2, TLN1, TM9SF1, TMED7, TMEM14C, TMEM64, TMOD1, TMOD3, TMPO, TMPRSS11D, TNNT1, TOX3, TPM1, TPM3, TRMT6, TRPC4, TRRAP, TSHZ2, TTLL3, TTN, TUBA1C, TUBB4B, TUBGCP2, TUT7, TXN, UBE2L3, UBE2N, UBN1, ULK2, UNC13D, USP24, USP34, USP53, UTS2, VASP, VAT1, VCL, VIM, VPS11, VPS41, VTN, VWA3B, WDR47, WIPF1, XRCC6, YEATS2, YWHAB, YWHAE, YWHAG, YWHAZ, YY1AP1, ZC3H3, ZFX, ZNF462, ZNF469, ZNF550, ZNF808, ZSWIM6, ZSWIM8
Column: pone.0011148.s002.xls-Whole_saliva_protein_catalog-Unnamed_1
Caption: Supplementary **Table S2**  Quantitative Proteomic Catalogue of Whole Saliva Soluble Fraction.(1.22 MB XLS)  Click here for additional data file

Paper: PMC2887353
